Paper: PMC12122363
Source: Rummagene, which extracts columns of genes from supplementary tables. Genes are given as human symbols even where the study used another organism, and not in the table's order.

Column: 41388_2025_Article_3337.nxml-Table_1-Gene_Human
Genes (12): GPX2, GSTA1, GPX4, DHODH, CUL3, FTL, NQO1, FTH1, SLC7A11, HMOX1, CBX3, KEAP1
